Paper: PMC8458751
Gene lists read by software from the paper's tables and supplementary files (Rummagene). Names were converted to human gene symbols, whatever the organism studied; row order is not kept.

Column: Data_Sheet_1.docx-2-Genes_targeted_by_downregulated_miRNAs
Caption: highest levels of lipid infiltration were found in the group of patients with steatosis (**Supplementary Figure 1**)  Click here for additional data file
Genes (11): PRKAG3, CXCL8, NDUFA5, RXRA, SDHC, SREBF1, PRKAA2, GSK3B, UQCRFS1, NDUFB5, UQCRB

Column: Data_Sheet_1.docx-3-Genes_targeted_by_upregulated_miRNAs
Caption: highest levels of lipid infiltration were found in the group of patients with steatosis (**Supplementary Figure 1**)  Click here for additional data file
Genes (43): IRS2, PRKAG2, XBP1, COX6B1, NDUFS1, BAK1, PKLR, PIK3R3, TGFB1, UQCR11, PPARA, COXFA4L2, NDUFA10, NDUFC2-KCTD14, NDUFA6, COX7B, COX4I1, JUN, BAX, PRKAB2, RELA, PRKAG1, COXFA4, IL6R, CYC1, PRKAB1, VCAM1, IKBKB, FAS, SMAD7, NDUFA12, ITCH, NDUFB7, GSK3A, NDUFA1, UQCRQ, LEP, COX6B2, EIF2AK3, SDHD, TNF, IRS1, IL1B

Column: Data_Sheet_1.docx-3-Genes_targeted_by_downregulated_miRNAs
Caption: highest levels of lipid infiltration were found in the group of patients with steatosis (**Supplementary Figure 1**)  Click here for additional data file
Genes (9): PIK3CA, ERN1, UQCRFS1, IL1A, ADIPOQ, PIK3R2, PIK3CB, CXCL8, RXRA

Column: Data_Sheet_1.docx-3-Genes_targeted_by_modulated_miRNAs
Caption: highest levels of lipid infiltration were found in the group of patients with steatosis (**Supplementary Figure 1**)  Click here for additional data file
Genes (27): CYCS, NDUFC2, COX7A2L, PIK3R1, PRKAA2, CDC42, LEPR, CASP8, CASP3, PRKAG3, NDUFV3, AKT3, SDHC, EIF2S1, FASLG, NDUFB5, MLXIP, ADIPOR2, NDUFA11, AKT2, CASP7, UQCRB, SREBF1, MLX, NDUFA5, GSK3B, NDUFA9
